Paper: PMC5243239
Gene lists read by software from the paper's tables and supplementary files (Rummagene). Names were converted to human gene symbols, whatever the organism studied; row order is not kept.

Column: 40169_2016_133_MOESM8_ESM.xlsx-Sheet1-Supplementary_Table_6_Differentially_expressed_genes_in_Gene_ontology_categories_of_cholesterol_and_sterol_metabolism_and_biosynthesis
Genes (12): IDI2, DHCR24, DHCR7, MSMO1, FDPS, CLN6, SREBF1, IDI1, LDLR, NSDHL, ABCA1, INSIG1

Column: 40169_2016_Article_133.nxml--Gene
Caption: 38/137 (**2**)  Differentially expressed genes in cardiomyocytes following ERBB2 inhibitionFCPHLDA1SLC6A6RGS4LDLRRP11-290L1.3FSTL5EGR1KRT6ASTK32APRRT4FAM71F2ZNF483ACRCRP11-285F7.2LINC00842RP3-434O14.8NFASCPMCHCAV3AL132989.1SDC1SLC28A1KIAA1107PLK3SLC7A7GRM8NPY4RFAM110AGFAPAPBB1IPIL31RARPP25AC007036.5LINC00327PKN3MTFP1PROM1ATF4P3
Genes (30): IL31RA, NPY4R, KRT6A, APBB1IP, FSTL5, PMCH, SLC28A1, SLC7A7, GFAP, BTBD8, PRRT4, CAV3, LDLR, RPP25, GCNA, PHLDA1, PKN3, EGR1, PLK3, GRM8, ZNF483, RGS4, STK32A, FAM110A, MTFP1, SDC1, GARIN1A, SLC6A6, PROM1, NFASC
